Paper: PMC12089919
Source: Rummagene, which extracts columns of genes from supplementary tables. Genes are given as human symbols even where the study used another organism, and not in the table's order.

Column: MDS-40-950-s001.xlsx-Table_S9-Table_S9_The_association_between_the_copy_number_of_γ_and_nearby_gene_expression; MDS-40-950-s001.xlsx-Table_S9-Unnamed_1
Genes (32): ACBD4 ARHGAP27 ARL17A ARL17B C1QL1 CRHR1 DCAKD DNAAF19 EFTUD2 FAM187A FMNL1 GFAP GOSR2 HEXIM1 HEXIM2 HIGD1B KANSL1 KIF18B LRRC37A LRRC37A2 MAP3K14 MAPT NMT1 NSF PLCD3 PLEKHM1 RPRML SPATA32 SPPL2C STH WNT3 WNT9B

Column: MDS-40-950-s001.xlsx-Table_S10-Unnamed_1; MDS-40-950-s001.xlsx-Table_S10-Unnamed_2
Genes (29): ACBD4 ARHGAP27 ARL17A ARL17B C1QL1 CRHR1 DCAKD EFTUD2 FMNL1 GFAP GOSR2 HEXIM1 HEXIM2 HIGD1B KANSL1 KIF18B LRRC37A LRRC37A2 MAP3K14 MAPT NMT1 NSF PLCD3 PLEKHM1 RPRML SPATA32 STH WNT3 WNT9B
